Paper: PMC9092217
Gene lists read by software from the paper's tables and supplementary files (Rummagene). Names were converted to human gene symbols, whatever the organism studied; row order is not kept.

Column: Table1.XLSX-STable_4_TargetScan_targets-Target_Gene
Caption: Click here for additional data file
Genes (270): ACSBG1, ACTR2, ADRB2, AGFG1, ANKRD6, ANO3, AQP11, ARAP2, ARHGAP24, ARHGEF37, ARID4B, ARIH1, ARMCX2, ARX, ASH1L, ASPNAT, ATOH8, B4GALT2, BAG5, BAK1, BCL2L14, BDNF, BHLHE41, BTG2, C11orf24, C11orf68, C1QL3, C2orf42, C2orf72, CC2D1B, CCDC85C, CCNT2, CDC27, CDC42EP2, CDC42SE2, CDK8, CENPO, CEP55, CHEK1, CHPT1, CHRM2, CMPK1, CNOT10, COPS2, CPLX2, CRIM1, CSF1, DCAF8, DCUN1D4, DESI1, DNAJC14, DPY19L4, DSEL, DUSP5, DYNLL2, E2F7, EDA, EDN1, EGLN1, EGLN3, EIF3M, EIF4B, ELK3, EOGT, EPOP, EWSR1, F10, FASN, FBXO28, FBXW7, FIBIN, FICD, FLT3, FNDC4, FRY, FZD6, G0S2, G2E3, GABARAPL1, GADD45A, GADD45G, GALNT1, GAREM2, GBA1, GMFB, GMNC, GPN1, GRAMD2B, GRIK3, HBP1, HELZ, HIGD1A, HIRIP3, HMGA2, HOXA10, HOXC4, HRK, HYCC1, IARS1, IER3IP1, IFTAP, IGLON5, ITGA2, JARID2, KALRN, KCNK10, KCNQ5, KIF21A, KLHDC8B, KLHL15, KSR1, LAMTOR3, LCLAT1, LIMS1, LIPE, LOXHD1, LRIG1, LRP1B, LRRC4B, LRRN4CL, LSP1, MACIR, MAFK, MAP2K7, MAP4, MAP7, MBNL1, MED20, MEMO1, MIB1, MIER1, MIGA1, MPHOSPH9, MRPL35, MSI1, MSMO1, MXD1, MYB, MYDGF, N4BP1, NABP1, NAPG, NCS1, NHLH2, NOL4L, NPAS3, NPTN, NRP2, NSG1, NUP50, NXPH1, PABPN1, PDCD11, PEX5L, PHAX, PHF19, PIEZO1, PIGA, PIM1, PLAA, PLAG1, PLLP, PLSCR4, POMP, POU3F2, PPM1E, PPP6C, PPT2, PRKAB2, PRR15, PSD, PSME1, PSME3, PTEN, PTHLH, PTPN4, RAB10, RAB9B, RAD23B, RAPGEF4, RASEF, RASGEF1A, RASSF8, RBBP6, RELCH, RELN, REPS1, RFLNB, RIC8B, RND2, RNF11, RNF122, RSBN1, RTN4, S1PR1, SALL4, SAMTOR, SCN1A, SCN2A, SCN3A, SCN8A, SCOC, SEMA7A, SESTD1, SETD3, SH3GL2, SIAH1, SKIDA1, SLC35D1, SLC41A2, SLC8A1, SLC9A6, SMARCD1, SMOC2, SNAP25, SNIP1, SNX11, SNX16, SNX21, SNX5, SOCS5, SOWAHC, SPACA9, SPTLC1, SSR1, STX12, STX17, SULF1, SVEP1, SYNDIG1, SYNJ1, SYNRG, SYT10, TAB3, TACC1, TAF15, TGFBR3, TMEM178B, TMEM255A, TMEM267, TNRC6B, TPD52L3, TSC22D2, TSPAN18, UBE2W, UNC80, USP48, UTP11, UTS2B, VCP, VEGFA, VTI1B, WDFY3, WDR55, WDR82, WIF1, YWHAQ, ZBTB33, ZBTB39, ZBTB44, ZC3H12B, ZCCHC24, ZCCHC3, ZFPM2, ZHX1, ZNF394, ZNF513, ZNF652, ZPLD1, ZSWIM3

Column: Table1.XLSX-STable_5_MiRDB_targets-Target_Gene
Caption: Click here for additional data file
Genes (2235): AAK1, ABCA1, ABCA13, ABCB5, ABCB7, ABCC5, ABCE1, ABCF3, ABCG4, ABHD17A, ABHD2, ABHD3, ABHD5, ABI2, ABL2, ABRAXAS2, ABTB2, ACACB, ACBD3, ACBD5, ACOX1, ACSL1, ACSL4, ACSS2, ACTR1A, ACTR2, ACVR1, ACVR1C, ACVR2A, ACVR2B, ADAM12, ADAM19, ADAMTS3, ADAMTS5, ADAMTS6, ADAMTSL1, ADAMTSL3, ADCY1, ADCY5, ADGRB3, ADGRF5, ADGRL1, ADNP, ADORA2A, ADRA1A, ADRB2, ADSS2, AFF1, AFF3, AFF4, AGFG1, AGO1, AGO4, AHCYL2, AIDA, AJUBA, AK4, AKAP1, AKAP11, AKAP5, AKIRIN1, AKIRIN2, AKT3, ALDH1A3, ALDH3A2, ALG6, AMER1, AMMECR1, AMOT, AMOTL1, ANAPC7, ANGEL2, ANGPT1, ANK2, ANKIB1, ANKRD13B, ANKRD13C, ANKRD33B, ANKRD46, ANKRD52, ANKRD6, ANKS1A, ANKUB1, ANLN, ANO3, ANO6, ANXA11, AP1G1, AP1S2, AP2A1, AP2B1, AP5B1, APBA1, APCDD1, APLN, APP, APPL1, AQP11, AR, ARAP2, AREL1, ARFGAP2, ARFGEF1, ARFIP1, ARFRP1, ARHGAP1, ARHGAP12, ARHGAP20, ARHGAP21, ARHGAP24, ARHGAP32, ARHGAP33, ARHGAP40, ARHGAP5, ARHGDIA, ARHGEF12, ARHGEF26, ARHGEF37, ARHGEF38, ARHGEF4, ARID3A, ARID4B, ARID5B, ARIH1, ARL2, ARL3, ARL6IP1, ARMCX2, ARMH4, ARPC4-TTLL3, ARPP19, ARRB1, ARRDC4, ARX, AS3MT, ASAP2, ASB1, ASB7, ASH1L, ASNSD1, ASPNAT, ASTN1, ASXL2, ATF6, ATF7, ATG10, ATG13, ATG14, ATG16L1, ATG2B, ATG4B, ATG9A, ATOH8, ATP12A, ATP13A3, ATP1B4, ATP2B2, ATP4B, ATP5MC3, ATP6V0E1, ATP6V1B2, ATP7A, ATRX, ATXN1, ATXN1L, ATXN2, ATXN3, ATXN3L, ATXN7L1, ATXN7L2, ATXN7L3, ATXN7L3B, AVL9, AXIN2, B3GALT2, B3GNT2, B4GALNT1, B4GALT1, B4GALT2, B4GALT5, B9D1, BACE1, BACH2, BAG4, BAG5, BAHD1, BAIAP2, BAIAP2L2, BBX, BCAP29, BCL11B, BCL2, BCL2L2, BCL2L2-PABPN1, BCL7A, BCO1, BDNF, BHLHE40, BHLHE41, BLCAP, BLZF1, BMP3, BMPR1A, BMPR2, BMX, BOD1L2, BOLA3, BORCS6, BPIFA1, BPTF, BRK1, BRWD1, BRWD3, BSN, BTAF1, BTBD10, BTBD3, BTBD7, BTF3L4, BTG1, BTG2, BTLA, BTN1A1, BTN2A1, BTRC, BUB1B-PAK6, BZW1, C11orf24, C12orf75, C12orf76, C14orf119, C15orf40, C17orf58, C1QL3, C1S, C1orf141, C1orf21, C2, C2CD4C, C2orf15, C2orf42, C2orf72, C3orf70, C5orf47, C5orf63, C8orf58, C8orf82, CA13, CAAP1, CACNA1E, CACNA2D1, CACNA2D4, CACNB4, CACNG8, CACUL1, CADM1, CADM2, CALHM2, CALM2, CALU, CAMK2A, CAMK2D, CAMK4, CAMSAP1, CAMSAP2, CAMTA1, CAPRIN1, CAPRIN2, CAPZA2, CARD10, CARM1, CARNMT1, CASD1, CASK, CASP8, CASR, CASZ1, CBFA2T3, CBFB, CBLB, CBX2, CBX4, CBX6, CBX7, CBY1, CC2D1B, CCDC126, CCDC141, CCDC149, CCDC179, CCDC18, CCDC28A, CCDC43, CCDC6, CCDC83, CCDC85A, CCDC85C, CCDC88A, CCDC88C, CCL28, CCND1, CCND2, CCND3, CCNE1, CCNJ, CCNJL, CCNT1, CCNT2, CCNY, CCT6A, CD28, CD2AP, CD3E, CD40, CD47, CD69, CD80, CDADC1, CDC14A, CDC23, CDC25A, CDC27, CDC37L1, CDC42EP2, CDC42EP4, CDC42SE2, CDCA4, CDCP2, CDHR1, CDK17, CDK19, CDK5R1, CDK8, CDKL2, CDNF, CDS1, CDS2, CDV3, CDYL, CENPO, CEP120, CEP170, CEP19, CEP55, CEP85L, CERCAM, CERT1, CFAP44, CFAP45, CFL2, CGGBP1, CHAC1, CHD2, CHD5, CHEK1, CHIC1, CHM, CHMP3, CHORDC1, CHPT1, CHRM2, CHST1, CHST11, CHUK, CIT, CKAP2L, CLCN3, CLCN4, CLCN5, CLCN6, CLDN12, CLDN2, CLDND1, CLEC19A, CLGN, CLIP1, CLN6, CLOCK, CLSPN, CLTC, CLTCL1, CLU, CLUH, CLUL1, CMC4, CMPK1, CMTM4, CMYA5, CNN2, CNNM2, CNOT4, CNOT6, CNOT6L, CNOT7, CNTNAP1, CNTNAP4, COA1, COBLL1, COG6, COL12A1, COL24A1, COL5A2, COP1, COPS7A, COPS7B, COX6B2, COX8C, CPD, CPEB1, CPEB2, CPEB3, CPEB4, CPLX2, CPPED1, CPSF2, CPSF6, CPSF7, CPT1A, CRACD, CRACR2B, CRADD, CRCT1, CREB1, CREB5, CREBL2, CREBRF, CREG1, CRIM1, CRISPLD1, CRKL, CSDE1, CSF1, CSMD1, CSMD3, CSNK2A1, CSRNP1, CSTF3, CTSK, CUL2, CUL3, CUX1, CXCR5, CYB561, CYB561A3, CYB561D1, CYBRD1, CYLD, CYP26B1, CYP2S1, CYP2U1, CYRIB, CYSLTR1, DAAM1, DACH1, DAD1, DAPK1, DARS1, DCAF11, DCAF12L2, DCAF7, DCAF8, DCBLD2, DCLK1, DCLRE1B, DCN, DCP1A, DCP2, DCUN1D1, DCUN1D3, DDO, DDX3X, DDX3Y, DDX6, DEDD, DEF8, DENND10, DENND1B, DENND2C, DENND4A, DENND4C, DENND5A, DENND6A, DEPDC1, DEPDC4, DEPDC5, DEPTOR, DESI1, DGKE, DGKH, DHRS7, DHTKD1, DHX8, DIAPH3, DICER1, DIP2A, DIP2C, DIXDC1, DLC1, DLEU7, DLG1, DLG2, DLG5, DLGAP1, DLL1, DLL4, DMPK, DMTF1, DNAJA2, DNAJB4, DNAJC14, DNAJC16, DNAJC24, DNAL1, DNM1L, DNTTIP2, DOCK3, DOHH, DOLPP1, DORIP1, DPP8, DPY19L3, DPY19L4, DPYSL2, DRAM1, DRD1, DSEL, DSG1, DTHD1, DTNA, DUSP5, DYNC1I1, DYNC1LI2, DYNC2I1, DYNLL2, DYRK1B, E2F2, E2F3, E2F7, EARS2, EBAG9, EBF3, EDA, EDN1, EFCAB5, EFHC1, EFNB2, EFR3A, EGLN1, EGLN3, EIF2AK3, EIF3A, EIF4E, EIF4E2, ELAC1, ELAC2, ELAVL4, ELF2, ELK3, ELK4, ELL, ELL2, ELMO2, ELMOD1, ELN, EMC4, EML5, EML6, EMX2, EN2, ENAH, ENDOD1, ENPP4, ENPP5, ENTPD1, ENTPD5, ENTPD7, ENTREP2, ENTREP3, EOGT, EOLA2, EPAS1, EPB41L4B, EPC1, EPC2, EPCIP, EPHA1, EPHA7, EPHB2, EPOP, EPS15, ERAP1, ERBB2, ERBB3, ERBB4, ERBIN, ERC1, ERC2, ERCC4, EREG, ERLIN2, ERP44, ESCO2, ESPN, ESR1, ESRP1, ESRRA, ESRRG, ESYT3, ETFRF1, ETHE1, ETNK1, EWSR1, EXOC3L2, EXOC5, EXT2, EXTL3, EYA1, EYA4, EZH1, F3, FADS6, FAM110C, FAM120A, FAM133B, FAM135A, FAM169A, FAM234A, FAM234B, FAM43A, FAM81A, FAM89A, FAM91A1, FASN, FASTK, FAT3, FAT4, FBLN7, FBXL20, FBXO21, FBXO28, FBXO33, FBXO48, FBXW11, FBXW7, FBXW8, FCHSD1, FCHSD2, FCRL2, FERMT2, FGD5, FGF18, FGF2, FGF3, FGF7, FGF9, FGFR1, FHIP2A, FHIP2B, FIBIN, FIGN, FIGNL2, FKBP1A, FLI1, FLT3, FLT3LG, FMC1, FMR1, FN3KRP, FNDC10, FNDC3B, FNTA, FOSL1, FOXF2, FOXK1, FREM2, FRMD6, FRMPD1, FRS2, FRY, FRYL, FRZB, FSD1L, FSTL4, FSTL5, FURIN, FUT9, FXR2, FYCO1, FYN, FZD1, FZD6, G0S2, G2E3, G3BP2, GAB1, GABARAPL1, GABRA1, GABRA3, GABRP, GABRR1, GAD1, GAD2, GADD45A, GALNT1, GALNT13, GALNT7, GAP43, GAREM1, GATA2, GATAD2A, GATAD2B, GCA, GCC2, GDA, GDAP2, GDE1, GEN1, GFAP, GGA1, GGA3, GHR, GINS3, GJA1, GJB4, GLCE, GLP2R, GLRX, GLS2, GLUD1, GLYATL1, GLYATL3, GMNC, GNA11, GNA12, GNAI3, GNAL, GNAQ, GNAT1, GNAZ, GNB5, GOLGA1, GOLT1B, GORASP2, GPATCH2L, GPATCH8, GPBP1, GPCPD1, GPN1, GPR12, GPR155, GPR158, GPR55, GPR63, GPR65, GPR85, GPSM2, GRB10, GRB2, GRHL1, GRHL3, GRIK3, GRK3, GRM1, GRM7, GRPR, GSTCD, GTF2H1, GUCY1A2, GZMK, HAPSTR1, HARS2, HAS2, HBP1, HBS1L, HCFC2, HECA, HECTD1, HECTD4, HECW2, HEG1, HELZ, HEPHL1, HERC1, HERC6, HHEX, HHIPL2, HHLA1, HIGD1A, HINFP, HIPK2, HIPK3, HIVEP2, HMBOX1, HMGA1, HMGA2, HMGXB3, HOXA10, HOXA3, HOXC4, HOXC8, HOXD1, HPCAL4, HPRT1, HPSE2, HR, HS3ST5, HS6ST2, HSPA13, HSPA14, HSPA1B, HSPA4L, HSPA8, HSPE1-MOB4, HSPG2, HTR1E, HTR2A, HTR4, HYCC2, IARS1, ICOSLG, ID1, IER3IP1, IER5L, IFI27, IFIT2, IFT74, IFTAP, IGF1, IGF1R, IGF2BP1, IGF2R, IGSF23, IGSF3, IHH, IKBKB, IKZF5, IL10RA, IL15, IL1RAP, IL7R, ILDR2, IMPACT, IMPDH1, ING2, INHBB, INO80, INPP5F, INSIG1, INSL3, INSR, INSYN2A, IP6K1, IP6K2, IPO7, IPO9, IPPK, IQCH, IQCJ-SCHIP1, IQGAP2, IRAK2, IRF1, IRF2BP2, IRF8, IRS1, ISLR, ISM2, ISOC1, IST1, ITGA10, ITGB3, ITGB8, ITPR1, ITPRIPL2, IVNS1ABP, JADE1, JADE2, JARID2, JMY, JPH1, JPH3, KALRN, KANK1, KANSL1, KATNBL1, KBTBD2, KBTBD8, KCNA4, KCNA7, KCNAB1, KCNC2, KCNE4, KCNG4, KCNH1, KCNIP1, KCNJ10, KCNJ2, KCNK10, KCNMA1, KCNN4, KCNQ5, KCNT2, KCNU1, KCTD8, KDELR1, KDM2A, KDM7A, KDSR, KHNYN, KIAA0319L, KIAA1191, KIAA1217, KIF13A, KIF1B, KIF1C, KIF21A, KIF23, KIF3B, KIF5A, KIF5B, KIF5C, KIT, KL, KLF12, KLF15, KLF16, KLF3, KLF5, KLF7, KLHDC8A, KLHDC8B, KLHL15, KLHL18, KLHL2, KLHL24, KLHL26, KLHL3, KMT2A, KMT2C, KMT5B, KPNA1, KPNA3, KRAS, KRT23, KRT32, KRT76, KRT83, KRTAP11-1, KRTAP26-1, KRTAP4-6, KRTAP7-1, KSR1, KSR2, KY, L3MBTL3, LAMC1, LAMP3, LAMTOR4, LANCL2, LARGE2, LARP1, LATS1, LATS2, LBR, LCLAT1, LCOR, LCORL, LDAF1, LDLR, LDLRAD2, LDLRAD4, LEP, LGALSL, LGI2, LGR5, LGSN, LHFPL4, LHX2, LHX3, LHX9, LIPA, LIPE, LITAF, LMF2, LMLN, LMO3, LMO4, LMTK2, LNPEP, LONP2, LONRF1, LONRF3, LOXHD1, LPGAT1, LRCH1, LRIF1, LRIG1, LRIG2, LRP12, LRP1B, LRP2, LRP4, LRP6, LRP8, LRRC27, LRRC3B, LRRC7, LRRFIP2, LRRK1, LRRK2, LRRN3, LRRN4CL, LRRTM2, LSM11, LSM5, LSMEM1, LURAP1L, LUZP1, LY75, LY9, LYNX1, LYPLA2, LYPLAL1, LYRM9, M6PR, MACC1, MACIR, MAF, MAFG, MAFK, MAMSTR, MAN2A2, MAP1B, MAP2K1, MAP2K3, MAP2K7, MAP3K12, MAP3K13, MAP3K14, MAP3K19, MAP3K20, MAP3K21, MAP3K4, MAP3K7, MAP3K9, MAP4K4, MAP7, MAP7D2, MAPK1, MAPK10, MAPK8, MAPK9, MAPRE1, MARCHF4, MARCHF6, MARK3, MASP1, MASTL, MAT2B, MATR3, MB21D2, MBD2, MBD4, MBD6, MBNL1, MBNL2, MBNL3, MCTP1, MCU, MDFIC, MDM4, MDN1, ME2, MECP2, MED12L, MED26, MEGF9, MEIS1, MEIS2, MEMO1, MEOX2, MET, METTL4, METTL8, MEX3C, MFAP5, MFF, MFN2, MFSD6, MGAT4A, MIB1, MID1IP1, MID2, MIDEAS, MIEF2, MIER1, MIER3, MIGA1, MIGA2, MINDY2, MINK1, MKNK1, MKX, MLLT10, MLLT6, MLYCD, MMD, MMD2, MME, MMGT1, MMS19, MNT, MOB3B, MOB4, MOCS3, MOG, MOV10, MPHOSPH9, MPP7, MPRIP, MREG, MRPL35, MRPL43, MRPL57, MRRF, MS4A14, MS4A15, MSI1, MSL1, MSMO1, MSRB3, MTCL1, MTCL2, MTF2, MTFR1L, MTHFR, MTM1, MTMR10, MTMR3, MTMR4, MTMR6, MTMR9, MTRR, MXD3, MYB, MYBL1, MYEF2, MYLIP, MYLK, MYLK4, MYO1D, MYO1E, MYO5A, MYO5B, MYRIP, MYT1L, N4BP1, NAA15, NAA25, NAA30, NABP1, NACC1, NACC2, NALF1, NALF2, NAP1L3, NAPEPLD, NAPG, NAV1, NAV2, NBEA, NCBP3, NCKAP5, NCOR2, NCS1, NDP, NDUFAF7, NEBL, NECAP1, NECTIN1, NECTIN3, NEDD9, NEUROD1, NEUROG1, NEXMIF, NF1, NF2, NFAM1, NFATC3, NFE2L1, NFIA, NFIB, NFKBIZ, NFRKB, NFS1, NHLH2, NHLRC2, NHSL1, NIBAN3, NISCH, NKAPD1, NKX2-4, NLN, NLRX1, NME7, NMUR2, NOB1, NOL4, NOL4L, NOS1, NOTCH2, NOX4, NPAS3, NPAT, NPC2, NPEPL1, NPNT, NPPB, NPTN, NPTX1, NR2C2, NR2C2AP, NR3C2, NRARP, NRBF2, NRBP1, NRN1, NRP2, NSD2, NSD3, NSG1, NSL1, NSMCE4A, NSMF, NT5C2, NTRK2, NUAK1, NUAK2, NUCKS1, NUDT21, NUFIP2, NUP133, NUP50, NXPH1, OBI1, OCRL, ODAD4, ODAPH, ODF2L, OGT, OLR1, OMG, ONECUT2, OOEP, OR11A1, ORC4, OSBPL6, OSCAR, OSCP1, OSR2, OTUB2, OTUD3, OTUD4, OTUD5, OTUD6B, OTX1, OTX2, OXR1, OXTR, P2RY8, P3H2, PABIR1, PABIR2, PABPN1, PACRG, PADI3, PAFAH1B1, PAFAH1B2, PAG1, PAICS, PAK6, PAM, PAN3, PANK1, PANK2, PAPPA, PAQR3, PARD3, PARD6B, PARP12, PARP8, PARVA, PAXBP1, PCBP4, PCDH11X, PCDH11Y, PCDH15, PCDH17, PCDH9, PCDHA1, PCDHA10, PCDHA11, PCDHA12, PCDHA13, PCDHA2, PCDHA3, PCDHA4, PCDHA5, PCDHA6, PCDHA7, PCDHA8, PCDHA9, PCDHAC1, PCDHAC2, PCDHB4, PCGF3, PCGF5, PCGF6, PCMT1, PCNX1, PDCD1, PDCD11, PDCD1LG2, PDE1C, PDE3B, PDHX, PDIA6, PDIK1L, PDK3, PDK4, PDLIM5, PDPR, PDS5B, PDZD11, PDZD8, PEDS1-UBE2V1, PELI1, PELI2, PEX12, PEX13, PEX5L, PFKFB3, PFKFB4, PFN2, PGM2L1, PHACTR2, PHAF1, PHC3, PHF12, PHF14, PHF19, PHF20, PHF3, PHIP, PHKA1, PHKB, PHLPP1, PHYHIPL, PIANP, PIAS2, PID1, PIEZO1, PIGA, PIGS, PIK3C2A, PIK3CB, PIK3R1, PIKFYVE, PIM1, PIP4P1, PIP4P2, PISD, PITPNM2, PITX2, PLAA, PLAG1, PLAGL1, PLBD2, PLCB1, PLCH2, PLD5, PLEKHA1, PLEKHA5, PLEKHA8, PLEKHF2, PLEKHH1, PLPP1, PLPP3, PLRG1, PLS1, PLSCR4, PLXNA2, PLXNA3, PLXNA4, PLXNC1, PMEPA1, PML, PNISR, PNKD, PNMA8B, PNPLA6, PNRC1, POGZ, POLDIP3, POLR3F, POLR3H, POM121, POM121C, POP7, POPDC1, POPDC2, POU2F1, POU2F2, POU3F2, POU4F1, PPARA, PPARG, PPFIA2, PPIF, PPIL4, PPM1A, PPM1D, PPM1E, PPM1H, PPM1K, PPP1R11, PPP1R15B, PPP1R2, PPP1R3D, PPP1R9A, PPP2R1B, PPP2R5B, PPP2R5C, PPP2R5E, PPP6R1, PPP6R2, PPP6R3, PPT2, PRDM11, PRDM4, PRELID3A, PRKAA1, PRKAA2, PRKACB, PRKAR2A, PRKCA, PRKD3, PRKG1, PROX1, PRR13, PRR27, PRRC2C, PRRT4, PRTG, PRUNE2, PSAP, PSAT1, PSD, PSKH1, PSMA5, PSMD7, PTAR1, PTCH1, PTEN, PTGES3, PTH, PTP4A1, PTPN2, PTPN3, PTPN4, PTPN7, PTPRD, PTPRG, PTPRJ, PTPRM, PTPRR, PURA, PURG, PWWP2B, PXDN, PXK, PXYLP1, QKI, R3HDM1, RAB10, RAB11FIP1, RAB11FIP2, RAB12, RAB14, RAB1B, RAB23, RAB30, RAB34, RAB35, RAB37, RAB3IP, RAB40AL, RAB40B, RAB4B, RAB5A, RAB5B, RAB9A, RAB9B, RACGAP1, RAD23B, RAD50, RAD51B, RAD54L2, RAD9A, RAF1, RAI2, RALA, RALBP1, RALGPS2, RAP2B, RAP2C, RAPGEF4, RAPGEFL1, RAPH1, RARB, RASA1, RASD1, RASEF, RASGEF1A, RASGEF1B, RASGRF2, RASGRP3, RASSF2, RASSF8, RBBP6, RBBP8, RBFA, RBFOX2, RBM12, RBM17, RBM20, RBM24, RBM25, RBM4, RBM44, RBM46, RBM6, RBMS1, RBMS2, RBPJ, RBSN, RCOR2, RCOR3, RDH13, RDX, RECK, RECQL5, REEP1, RELN, REPS1, RET, RETREG2, RFK, RFX3, RFX7, RGMA, RGS21, RGS6, RGS8, RHPN2, RIC1, RIC8B, RICTOR, RIF1, RIMKLB, RIMS1, RIMS3, RIMS4, RLIM, RNF10, RNF125, RNF138, RNF144B, RNF145, RNF183, RNF187, RNF216, RNF217, RNF38, RNF41, RNF43, RNF44, RNMT, RO60, ROBO2, ROCK2, RORA, RORB, RPL36A, RPP14, RPS6KA3, RPS6KA5, RPS6KA6, RPS6KB1, RPTN, RRAGD, RREB1, RRH, RRP15, RS1, RSBN1, RSPO3, RTCA, RTF1, RTN1, RTN3, RTN4, RUBCNL, RUNDC1, RUNDC3B, RUNX1T1, RUNX2, RUNX3, RYBP, S1PR2, SACM1L, SALL1, SALL3, SALL4, SAMD10, SAMD12, SAMD14, SAMD4A, SAMD8, SAMTOR, SAP18, SAR1B, SARM1, SATB2, SAV1, SBF2, SBNO1, SC5D, SCAF11, SCAI, SCHIP1, SCN11A, SCN3A, SCN8A, SCOC, SCP2, SCUBE3, SEC14L4, SEC22B, SEC23B, SEC24A, SEC61A1, SEC62, SECISBP2L, SEH1L, SEL1L3, SEMA3A, SEMA3D, SEMA5B, SEMA6D, SEMA7A, SENP5, SERBP1, SERINC3, SERPINA10, SERPINE1, SESN1, SESTD1, SETD3, SETD7, SFMBT1, SGCA, SGCZ, SGK1, SGMS2, SH2D2A, SH3BGRL3, SH3D19, SH3GL2, SH3TC2, SHANK2, SHISA7, SHLD2, SHOC2, SIAH1, SIDT1, SIDT2, SIK1, SINHCAF, SIPA1L2, SIRT4, SIX4, SKI, SKIC3, SKIDA1, SKIL, SKP1, SLAIN1, SLAMF9, SLC10A3, SLC10A4, SLC10A7, SLC11A2, SLC12A2, SLC12A5, SLC12A7, SLC13A1, SLC13A3, SLC15A4, SLC16A6, SLC1A2, SLC1A3, SLC20A2, SLC24A3, SLC25A22, SLC25A37, SLC2A13, SLC2A14, SLC2A3, SLC2A4RG, SLC30A8, SLC35A3, SLC35A4, SLC35B2, SLC35D1, SLC35G1, SLC36A1, SLC38A2, SLC38A4, SLC39A10, SLC39A9, SLC41A1, SLC44A1, SLC4A4, SLC4A7, SLC4A8, SLC6A11, SLC6A4, SLC6A6, SLC7A1, SLC9A1, SLC9A2, SLC9A6, SLF2, SLIT2, SLITRK1, SLITRK6, SLMAP, SMAD2, SMAD4, SMAD7, SMAP1, SMARCD2, SMCR8, SMIM13, SMIM21, SMOC1, SMOC2, SMPD1, SMURF1, SMURF2, SNAP25, SNAP47, SNAPIN, SNIP1, SNPH, SNRK, SNRPB2, SNRPE, SNTB2, SNX16, SNX17, SNX2, SNX27, SNX29, SNX31, SNX5, SOBP, SOCS1, SOCS5, SOCS6, SOD2, SON, SOS2, SOX4, SOX6, SPAG7, SPART, SPATA2, SPEN, SPHK2, SPIRE1, SPMIP1, SPOCK1, SPOP, SPOPL, SPRED1, SPRTN, SPRY4, SPRYD3, SPSB4, SPTBN2, SPTLC1, SPTY2D1, SREK1, SRPK1, SRPRA, SRPRB, SRSF11, SRSF2, SSR1, SSRP1, SSTR3, ST18, ST6GALNAC3, ST7L, ST8SIA3, ST8SIA5, STAM, STARD13, STEAP1B, STEAP4, STIM2, STIMATE, STK33, STK4, STN1, STON2, STOX2, STRA6, STRADB, STRBP, STRIP2, STRN, STX16, STX6, STXBP1, STXBP3, STXBP5, STYX, SUCO, SULF1, SUMO3, SUN2, SUSD6, SUZ12, SVIP, SWSAP1, SYBU, SYDE1, SYDE2, SYN3, SYNDIG1, SYNJ1, SYNRG, SYPL1, SYT10, SYT3, SYT4, SYT6, SZRD1, TAB3, TACC1, TACC2, TAF4B, TAFA1, TANC2, TAOK1, TARBP1, TARBP2, TARS3, TASP1, TATDN3, TBC1D10B, TBC1D16, TBC1D4, TBC1D7, TBC1D8, TBC1D9, TBCK, TBKBP1, TBL1XR1, TBP, TBPL1, TBX2, TCAIM, TCIM, TDP2, TECRL, TENM2, TENT2, TENT5B, TEP1, TES, TESK2, TET3, TEX19, TEX2, TFAP2A, TFAP2D, TFB1M, TFCP2L1, TFPI2, TGFB2, TGFBR1, TGFBR2, TGFBR3, TGFBRAP1, TGIF2, THAP11, THAP9, THOC2, THOP1, THRAP3, THRB, THSD7A, THSD7B, TIMM10B, TIPE3, TLCD3A, TLK1, TLL1, TLR1, TM4SF18, TM9SF3, TMA16, TMC7, TMCC1, TMCC3, TMEFF2, TMEM100, TMEM121B, TMEM132D, TMEM135, TMEM143, TMEM154, TMEM170B, TMEM178B, TMEM183A, TMEM221, TMEM245, TMEM250, TMEM255A, TMEM268, TMEM43, TMEM47, TMEM50B, TMEM63B, TMEM65, TMEM74, TMEM74B, TMEM9B, TMOD1, TMOD3, TMPRSS15, TMPRSS2, TMPRSS3, TNF, TNFSF13B, TNPO1, TNRC6B, TNRC6C, TOB2, TOGARAM1, TOP2B, TOX3, TP53INP1, TP63, TPCN1, TPD52L3, TPM2, TRABD2B, TRAM1, TRAM1L1, TRANK1, TREM1, TRERF1, TRHDE, TRIM2, TRIM21, TRIM23, TRIM33, TRIM35, TRIM37, TRIM38, TRIM4, TRIM66, TRIM9, TRIP11, TRMT9B, TRPC3, TRPC5OS, TSC1, TSC22D2, TSEN34, TSHZ1, TSLIG3A, TSPAN18, TSPAN5, TSPOAP1, TSPYL1, TSPYL2, TTC1, TTC14, TTLL3, TTYH3, TUBA1A, TUBA4A, TUBE1, TVP23C, TXLNA, TXLNB, TXNDC17, TXNRD2, TYW1, TYW1B, UAP1L1, UBA3, UBAC1, UBB, UBE2B, UBE2D1, UBE2D2, UBE2D3, UBE2G2, UBE2J1, UBE2K, UBE2Q1, UBE2V1, UBE2W, UBE3B, UBE3C, UBE4A, UBE4B, UBFD1, UBL3, UBN2, UBQLN2, UBQLNL, UBR3, UBXN2B, UGT8, UHMK1, ULBP3, ULK2, UMOD, UNC13A, UNC5B, UNC5D, UNC80, UPK1B, UROS, USP12, USP13, USP14, USP15, USP2, USP25, USP28, USP3, USP31, USP32, USP33, USP38, USP42, USP44, USP47, USP49, USP6, USP8, USP9X, UTP25, UXS1, VANGL1, VAV2, VCF1, VCL, VCPIP1, VEGFA, VEGFD, VGLL4, VHL, VMA12, VPS13D, VPS33B, VPS37A, VPS37B, VPS41, VPS4A, VSIR, VSTM2A, VSX1, VTI1B, VWA8, VXN, WAPL, WASHC4, WASL, WBP11, WDFY1, WDFY3, WDR20, WDR33, WDR47, WDR55, WDTC1, WEE1, WIPI2, WNK1, WNK3, WNT1, WNT2B, WNT3A, WNT4, WNT7A, WRN, WRNIP1, WSB1, WWC1, WWP1, XDH, XPO7, XYLT2, YAP1, YIF1B, YOD1, YRDC, YTHDC1, YTHDF2, YTHDF3, YWHAH, YWHAQ, YY1, ZBTB10, ZBTB18, ZBTB2, ZBTB20, ZBTB33, ZBTB34, ZBTB35, ZBTB39, ZBTB4, ZBTB43, ZBTB44, ZBTB46, ZBTB7A, ZC2HC1A, ZC3H12C, ZC3H13, ZC3HAV1, ZCCHC14, ZCCHC2, ZCCHC3, ZDHHC15, ZDHHC16, ZDHHC20, ZDHHC23, ZEB1, ZEB2, ZER1, ZFAND5, ZFC3H1, ZFHX3, ZFHX4, ZFP91, ZFPM2, ZFYVE1, ZFYVE26, ZFYVE9, ZHX1, ZIC5, ZIM2, ZMAT3, ZMYM2, ZMYM4, ZMYM5, ZNF107, ZNF117, ZNF124, ZNF138, ZNF154, ZNF177, ZNF217, ZNF264, ZNF267, ZNF268, ZNF275, ZNF3, ZNF362, ZNF367, ZNF37A, ZNF385C, ZNF423, ZNF436, ZNF442, ZNF449, ZNF451, ZNF454, ZNF500, ZNF513, ZNF519, ZNF540, ZNF544, ZNF546, ZNF548, ZNF555, ZNF559-ZNF177, ZNF568, ZNF594, ZNF609, ZNF614, ZNF621, ZNF622, ZNF639, ZNF652, ZNF660, ZNF684, ZNF691, ZNF704, ZNF705A, ZNF705D, ZNF711, ZNF721, ZNF800, ZNF827, ZNF853, ZNF862, ZNF99, ZNHIT6, ZNRF2, ZNRF3, ZPLD1, ZSCAN31, ZSWIM3, ZSWIM6, ZZZ3
